Source: Rummagene, which extracts columns of genes from supplementary tables. Genes are given as human symbols even where the study used another organism, and not in the table's order.

Genes (387): ABI3, ACP5, ADA2, ADAMDEC1, ADAMTS2, ADRA2A, AGR3, AIF1, AIM2, ALOX5AP, ANPEP, AOC1, APOA1, APOBEC3C, APOBEC3G, APOBEC3H, APOC1, APOE, APOL1, APOL2, APOL3, APOL6, AQP5, ARHGDIB, ATP2C2, B2M, B3GNT7, BATF, BATF2, BCAS1, BCL2A1, BIRC3, BMP7, BST2, BTN3A1, BTN3A3, C19orf38, C1QA, C1QB, C1QC, C1orf115, C1orf162, C3, C3AR1, CA9, CALHM6, CAPN9, CARD16, CASP1, CASP4, CCL13, CCL18, CCL19, CCL3, CCL4, CCL4L1, CCL5, CCL8, CCR1, CCR5, CD14, CD163, CD2, CD27, CD274, CD300LF, CD38, CD3D, CD3E, CD3G, CD4, CD40, CD48, CD52, CD53, CD6, CD7, CD74, CD86, CD8A, CD8B, CD96, CDH17, CDHR2, CDHR5, CDT1, CDX1, CEACAM5, CEACAM6, CHGA, CHI3L1, CIITA, CIMAP1B, CKB, CLDN3, CLEC2B, CMBL, COL10A1, CORO1A, CST1, CST7, CTLA4, CTSC, CTSW, CX3CL1, CXCL1, CXCL10, CXCL11, CXCL13, CXCL14, CXCL9, CXCR3, CXCR6, CYBB, CYP2B6, CYP2W1, DKK1, DOK2, DPYD, DUOX2, DUOXA2, DUSP2, ELAPOR1, ENTPD8, EOMES, EPSTI1, ERN2, ETV7, EVI2B, F5, FABP1, FAM3B, FAM3D, FAS, FASLG, FCER1G, FCGBP, FCGR1A, FCGR2A, FCGR3A, FER1L6, FGL2, FMO5, FOLR1, FOXP3, FPR3, FUT3, FUT6, FYB1, GBP1, GBP2, GBP4, GBP5, GGT1, GGT6, GGT7, GIMAP4, GIMAP7, GJB1, GMFG, GNLY, GP2, GPNMB, GPR171, GPR25, GSTA1, GUCY2C, GZMA, GZMB, GZMH, GZMK, GZMM, HAPLN3, HAVCR2, HCST, HGD, HLA-B, HLA-C, HLA-DMA, HLA-DMB, HLA-DOA, HLA-DPA1, HLA-DPB1, HLA-DQA1, HLA-DQA2, HLA-DQB1, HLA-DQB2, HLA-DRA, HLA-DRB1, HLA-DRB5, HLA-E, HLA-F, HMGCS2, HSD3B7, ICAM1, IDO1, IFI16, IFI35, IFI44L, IFIT3, IFITM1, IFITM3, IFNG, IGLL5, IGSF6, IHH, IKZF3, IL15RA, IL18BP, IL2RA, IL2RB, IL2RG, IL32, IL4I1, IRF1, ISG15, ITGAE, ITGAL, ITGB2, ITLN1, JCHAIN, KCNH2, KCNK15, KLHDC7B, KRT18, KRT20, LAG3, LAIR1, LAMP3, LAP3, LAPTM5, LCK, LCP1, LCP2, LGALS9, LILRB4, LPXN, LRATD1, LSP1, LST1, LY6E, LY96, MAFB, MAP4K1, MATN2, MEP1A, MICB, MMP12, MNDA, MS4A4A, MS4A6A, MS4A7, MSR1, MT1G, MUC17, MUC20, MUC3A, MUC5AC, MUC6, MUCL3, MYEOV, MYO7B, MZB1, NDNF, NKG7, NLRC5, NOTUM, NPC1L1, NR1I2, OAS2, PCSK1N, PDCD1, PEG10, PFN2, PHGR1, PILRA, PLA2G2A, PLA2G2D, PLA2G4F, PLA2G7, PLAAT4, PLEK, PMAIP1, PODXL2, PPP1R1B, PRAP1, PRF1, PROM1, PROM2, PSCA, PSMB10, PSMB8, PSMB9, PSME1, PSME2, PTK6, PTPN7, PTPRC, PTPRN2, PYCARD, RAC2, RBP4, RETREG1, RGS1, RGS10, RNASE6, RORC, RPL22L1, RTP4, SAA1, SAMD9L, SAMSN1, SASH3, SCGB2A1, SCNN1A, SDS, SECTM1, SELPLG, SEMA6A, SERPING1, SFRP2, SGK2, SH2D1A, SI, SIGLEC10, SIRPG, SIT1, SLA2, SLAMF6, SLAMF7, SLAMF8, SLC15A3, SLC26A3, SLC34A2, SLC39A5, SLC44A4, SLC6A19, SLC6A8, SMIM24, SNX10, SOCS1, SOWAHA, SPI1, SPINK4, SPN, SRGN, STAT1, STX11, SYT7, TAP1, TAP2, TCEA3, TFCP2L1, TFF1, TFF3, TGM2, TIPE2, TK1, TM4SF20, TM4SF4, TM4SF5, TMSB10, TNFRSF18, TNFSF10, TNFSF13B, TNFSF9, TNS4, TPPP3, TREM2, TRIM22, TYMP, TYROBP, UBD, UBE2L6, VAMP5, VANGL2, VIPR1, VSIG2, VSIG4, VSNL1, VWA2, WARS1, WAS, WFDC2, WNK2, XCL2, ZNF683
Column: Table1.XLSX-sur_result-names
Caption: Click here for additional data file

Genes (13): BATF2, COL10A1, DKK1, ENTPD8, FUT6, MICB, MMP12, PEG10, PSMB10, PTPRN2, PYCARD, RGS1, TK1
Column: fgene-13-903393.nxml--Symbol
Caption: RGS1 were identified to have a significant effect on the overall survival of patients (**Table 2**)  Results of univariate Cox regression analysisPEG10DKK1RGS1COL10A1ENTPD8FUT6PYCARDPTPRN2MICBBATF2TK1MMP12PSMB10

Paper: PMC9168657
